Source: Rummagene, which extracts columns of genes from supplementary tables. Genes are given as human symbols even where the study used another organism, and not in the table's order.

Genes (6): ATP10A CSPP1 ITGB6 LAMA5 MARCHF7 TAF4
Column: odi0021-0456.pdf-2-Unnamed_1

Paper: PMC4440386
